Paper: PMC4951236
Source: Rummagene, which extracts columns of genes from supplementary tables. Genes are given as human symbols even where the study used another organism, and not in the table's order.

Column: oncotarget-07-17608-s008.xlsx-Sheet1-AARSD1
Genes (550): KAT5, APOF, DNAJB2, TP53, CWC22, SMNDC1, AKR7A3, USP19, APTX, ARG2, ACTR3B, U2AF1, PRMT8, ACTR8, AEBP2, NUDT21, ARIH2, AFF1, FAM32A, APPBP2, ASB11, HAUS1, EZH2, ASTL, ACADL, ATG101, AKAP13, RASSF1, FGD5, EP300, CSNK1E, TRIB3, ABCB7, PPID, BAG4, PRPF8, ASB9, ACO2, FKBP4, WIPI1, AMOTL2, ARFGAP3, SELL, STIP1, ASCC1, APBB2, ALB, NUDCD3, CRY1, UNC45A, ALDH8A1, AKR1B10, AAMP, AMN1, CD70, SUGP1, AURKA, ANXA2, FKBP5, ALG1, ANAPC10, AR, AIP, NR1H3, GARIN1B, ADI1, AMDHD1, ADARB2, ASPSCR1, LUC7L, ACVRL1, APEX1, HTT, ATIC, PRPF3, AP1G1, ATG4C, SOX2, ARHGEF26, ADRA1D, DNAJA1, ABCB1, APOL2, NCBP2, RHOB, ALYREF, KLHDC4, PAK6, HSP90AA1, ARRDC1, DHX38, CYP19A1, ASTN2, MBD4, ACO1, ACE2, AP2M1, DNAJA3, APOBEC3G, FOXP3, APBB1IP, TLE5, ATG16L1, HOXC4, SYNCRIP, HESX1, AREG, ADSS2, PBRM1, ARHGAP8, AKR1C3, ARSA, ADA, DHX8, ATP6AP2, FYCO1, ABHD12B, ATG14, ASB1, DHX16, ADM, APBA3, ACAA2, AGA, YWHAZ, SMAD3, TRAF3IP2, ASF1A, HSFY1, ALDH3B1, CCDC12, IK, PPP5C, ADAMTS12, CDYL2, GAGE12I, PHF19, AGO3, ACTR5, MLF2, ATP2A3, RPL4, XAB2, ANAPC11, PRMT1, PPP1CB, AK4, SNRPB2, CDC37, ATP1A3, SMU1, SMURF1, ATP1B2, ASPDH, ANKDD1A, PRPF40A, ACADSB, APH1A, MDM2, ADA2, ABLIM1, SNF8, FAM9A, ANAPC4, AKTIP, PCGF5, AEN, HSP90AB1, ARPC1A, ARHGAP29, TBKBP1, FKBP6, STUB1, UNC45B, PPP1CA, CDC16, DCP1B, ASB7, ANXA8, ACTR10, TNK2, AGER, PSMC1, GPATCH2L, AGMAT, NCOA1, STX19, ALG3, AP1M2, ZNF649, HSPA8, IRS4, SF3A2, DIDO1, PRPF19, ULK1, AARSD1, AKR1B1, ASXL2, CHERP, ASAH1, ATG10, U2SURP, ATP5PF, ASB14, AMOT, CACYBP, SMAD4, ADRM1, AMFR, AGO4, HOXA1, ADIRF, MAP3K5, NUDCD1, ASH2L, UPF3A, RNF113A, SF3A3, PCBP1, AHDC1, RBM10, GTPBP2, ARFRP1, AKAP14, ANKRD55, GSTCD, MRFAP1, AK1, ITGB1BP2, ZKSCAN5, ARV1, TTC1, TRIM44, HINFP, ARHGAP25, ANAPC15, ABHD12, ASB13, ANXA5, MNDA, ASB12, ADNP, OCLN, ZFC3H1, SMAD9, HMGA1, ARHGAP9, ANKRD28, ARL6IP4, APC2, ABHD17A, AKT1, DNAAF11, COA8, MAP3K1, ASB10, NFATC1, DNAJC7, ZCCHC17, RBM5, ZNF830, RBBP7, ASB4, SPSB2, AAR2, ATG4B, KCTD17, DHX15, APLF, GRK2, ACTR6, MYH7B, TMED5, ANTXR1, ARRB2, SUGT1, A4GALT, NR1D2, STARD10, ESS2, ESR2, ATG7, ADH6, BMPR1B, AKR1C1, BAG1, AKR1C4, AMMECR1L, SART1, FANCD2, SMAD2, ADIPOR2, JUN, SF3B4, ADRB2, AKR1D1, ALPK1, AGPAT2, ARL13B, PPARD, DDX41, ANXA1, SP1, CHORDC1, CLK3, ANKRD12, ARHGAP17, GPT, VHL, ANKRD29, PHGDH, SPSB1, SERGEF, ALK, SGTA, ATG2A, BMAL1, MED28, CDC23, NR1H2, ASB17, ASB6, ADARB1, ARL6IP6, RB1CC1, MCMBP, CDCA4, ASB2, C1QA, ARHGDIA, APBB1, AP5M1, IKBKG, ARAF, CTNNBL1, AASDHPPT, ESR1, ATAD5, FKBPL, TRAF4, EFTUD2, LMTK1, RBMX2, AHCY, APOA1, XIAP, ADAT2, AGO2, TCF4, AIRE, ARID1B, ARFIP2, AFG1L, PPP1CC, C8orf74, ATE1, SMAD7, DAXX, SNRNP200, AZI2, ACTN1, ZCCHC7, AAK1, RB1, ZNF212, RBM14, DNALI1, ISY1, ALDOC, ADH7, ARL3, POU5F1, CBL, PPARGC1A, ATG5, AHSA1, ODAD3, ICE2, HSF5, ASB18, AIF1, BLM, WDR5, BAG3, AMBRA1, ACTL6A, BAG2, FOS, H2AC25, GRHL3, RBM17, HACD3, ACP6, PEX13, ATG3, ALDH2, CDC40, ART3, PRPF31, TBL1X, ARRB1, SMURF2, SLU7, RBM23, AKAP9, ALDH1B1, AAGAB, CEP70, ALKBH3, ATPAF2, ATP1B3, EPOR, ATG12, ATPAF1, SAMD3, ART5, ATG13, NUDCD2, THEMIS, A4GNT, MT-ATP6, EWSR1, HSPB1, SF3B1, ATF2, ACOT11, RORB, RPAP3, ATF6B, ASB16, ASF1B, ADAM22, RASSF2, AIFM1, MYO5A, GPT2, SNIP1, ASB5, AGTR1, ABL1, AP2S1, LOXL4, ALDH1L2, DCAF8, ANKRD1, WRN, HEY2, ACTB, CSNK2B, ASB8, CD2BP2, ARPC1B, TTC4, ACP5, ACTR1B, PSMD11, EREG, XAGE3, CCDC126, ADH1C, ADORA3, NUDC, MED1, ZMAT2, ABI1, ACVR1, MAP3K7, AFF4, KLHL20, ABCE1, ASB15, PPIL2, KIF9, PRPF4, TGFBR1, AP1S1, NPAT, TANK, ATOH1, OAS1, ABCC4, NME4, RORC, PPP2R1B, AKR1C2, PSME3, U2AF2, AKR1A1, ARHGEF10, GPKOW, ATP1B4, APEX2, ARPC3, FKBP8, ACAA1, SDHAF3, AICDA, RBM4B, ADCYAP1, HSF4, ENG, BIRC2, GPS2, HMG20A, BAG5, PRPF38A, AGO1, APC, DCP1A, ANAPC5, ZNF436, ADAP2, ARF1, ATP5PB, AGPAT1, NCOR1, ASB3, ACAT2, ALDH3B2, HSF1, PRPF6, WDR83, SF3B2, LYN, CDC37L1, AMMECR1, NUDT10, ACOT8, QKI, ATM, BCAS2, ATP4A, HSFX1, ACKR3, ALDH3A2, ARMC1, AHI1, ASGR2, ANKRD44, AHSG, ALG5, TFAP2A, ARF6, DNAJA4, PIN1, AK3, HSD11B2, APIP, ZNF670

Column: oncotarget-07-17608-s002.xlsx-Sheet1-Supplementary_Table_1_Binders_of_EGFR_predicted_by_OncoBinder_or_Coexpression-based_algorithms
Caption: identified 573 potential binders of EGFR, as summarized in the BioGRID database (listed in **Supplementary Table 1**)
Genes (572): EXOC7, CRK, ARRB1, PPARGC1A, CTBP2, TOR1AIP1, DNM2, SRPRB, EIF3K, PRKDC, MTOR, JAK1, SNRPD1, SRPRA, HK2, CDH5, PTPN18, CSNK1A1, PPP2R1B, STOM, LRP1, MUC1, PFKL, PRKCE, S100A9, STAT2, CBL, NAA10, BLM, PLS3, TGFA, STUB1, RIOK2, FRK, SPINDOC, NCAPG, PSMD1, IDH3B, AP3S1, MRPL10, RPS6KA3, HACL2, IMMT, CANX, CTBP1, YWHAB, BUB3, RIOK1, PIK3C2B, TRMT1L, TUBA1A, PPP2R2A, TUBB2A, THADA, IPO4, TTC27, RGS4, EIF3F, ARHGEF7, NCAPH2, THEM6, FAF2, OPA1, PFKFB3, SH2B1, RNF213, WASF3, UMPS, TRMT2A, COQ8A, YBEY, HSP90B1, ALDH3A2, EIF4G2, ATP5F1C, IPO8, SUGP2, SOCS6, ATP5PB, CLTCL1, MRTO4, IPO9, RPA2, PDIA3, NRG1, ARHGAP1, UCK2, RAPGEF1, IRS4, PEX19, FBXO6, DOK1, DNAJB12, PHLDA1, CDIPT, ATP5F1A, SHC1, PIK3CB, ATP1B1, SNX9, VAPA, KIF1A, ZW10, CAMLG, BAIAP2, HDAC6, RPRD1A, TPP1, TUBG1, BCCIP, SKIC3, EPS8, IDH2, NDUFA9, ITIH2, TIMM50, CLU, HUWE1, HSPA5, RANBP1, ETF1, THOP1, TUBB4B, STAT5A, MAPK8IP2, YARS1, FAR1, SLC3A2, VAV2, CARS2, HDAC7, EIF2B5, SUCLA2, MICOS10, NR3C1, EXOC5, NSUN2, SEC61A1, SAMM50, SAAL1, COG1, SLA2, MYCBP, OAT, TNPO1, PTGES3, GEMIN6, PPP6C, SFN, STT3A, RFC3, TRMT10C, AP3M1, UTP15, EMD, DHRS7B, CISH, DCN, PIK3R2, SMC1A, ACTA2, PLCG2, LIMA1, UBE2G2, PELO, STAT3, AP2S1, LTN1, XRCC5, HOXC10, EXOC3, XPOT, DDX60, HSP90AA1, TMEM25, MYO1D, NCAPH, ARHGEF2, HSPA1A, NCLN, YES1, NUP85, UBASH3B, MAPK9, EIF2B1, CKAP2, XPO1, IDH3A, RAB18, DSG2, TNFRSF10B, TSLIG3A, NSF, SNX2, ACP1, AAMDC, LONP1, IPO13, STAT1, SNRPF, ERRFI1, HSP90AB1, MGST1, GRAP2, XPO7, RET, CLPX, PDCD6IP, NUP153, EEF1B2, VPS4B, MAP2K3, GRN, TPM4, ATAD3B, SULT1A1, ITGB2, LARP4, APP, CAP2, LRPPRC, TUBB4A, MYO1C, MAP4K1, EHD4, FER, SCD, H1-10, AP1M2, ELP1, STAP2, ZAP70, SH2D3A, MPC2, XPO4, NTPCR, RFC5, TFRC, CUL4B, TIMM23, KRT86, SNRPD2, USP9X, PTPRK, CEBPZ, ATP2A2, NCDN, ATP6V1H, HELLS, ADAR, SGSM2, XPO6, ABL1, BLK, AKT1, MYO1B, CCDC47, TAB1, MAP2K2, PDGFRA, FGR, PPP2R5E, FADS2, EPRS1, LRRC40, LCP2, HCK, TTI1, PNO1, TBL3, TOMM22, RPL4, FLOT2, PLAA, CBLB, ARMC6, PAK1, VRK1, SNCA, SDF2, ARL1, TRAPPC3, EXOC8, POLDIP2, SH3GL3, SKIC2, IPO7, CDC25C, OXSR1, SH3BGRL, OSBP, PTPRF, PHGDH, PIM1, SHC4, PUS1, PLD3, SLFN11, AP1M1, ACOT9, RPS15A, IPO11, MAPT, PDK1, MRPL9, FDPS, MAP3K3, CLPP, SMC3, AP1G1, DDX20, LAT, TOR4A, PPP2R5C, APRT, SPTLC1, STK26, IPO5, TUBB3, PRKAG1, ATP2B1, EEF1A1, SLC1A5, PRKCA, COPA, MAP1LC3A, AK4, AAAS, C6orf120, AP1S2, ATXN7L3B, BCLAF1, AP2B1, EIF2B3, CDH1, PPP2R1A, SEL1L, EIF2AK2, DNAJA3, TNPO2, TNFRSF1A, SLA, ANKRD13A, CALR, SSR4, PLK1, SDF2L1, ATR, DNAJA1, HNRNPH1, TMEM97, CNP, TLR2, RPA1, RER1, ICAM1, PUM1, PIK3R3, UBC, MON2, DNAJA2, PTPN1, AFG3L2, PRKCZ, CSE1L, GBF1, EIF2B2, TTI2, ARMC8, IKBKG, ATP5MG, PRIM1, DNAJB11, LYN, EXOC6, EMC3, SEC13, ATXN10, ITK, EHD1, RFC4, BZW1, MAPK8, JUP, AP1B1, ATP1A1, CIMAP1D, TARS2, ITPA, NUBP2, PYCR2, DOP1B, HLA-A, RPL38, EGF, PANK4, GCLM, AAMP, CDK1, SGPL1, APBB2, HBA1, EWSR1, SOCS3, CALM1, ANKS1A, MRM3, RBM10, ARFGEF1, DIMT1, OS9, CIP2A, AP1G2, NCK1, TRAPPC5, UFL1, NUP93, CTTN, GNAS, XPO5, FN3KRP, SOS2, LSR, TELO2, YWHAZ, UBE2S, WDR26, DHCR24, AIFM1, SLC39A11, ACACA, ATAD1, SOS1, RPL23, SH2D3C, ECPAS, EPHA2, TUBB, SAMHD1, FARSA, PDS5A, SMC2, FDFT1, EREG, SH3GL2, YWHAQ, HSPA4, ACTN4, TBK1, DYNC1LI1, PC, CRKL, HSD17B10, SFXN3, UQCRC2, EXOC6B, RPL22, SCAMP3, NLRP10, HSPA8, IRS2, SLC12A2, ARF4, ITCH, ABCD3, ARF6, CDC37, ITSN2, LANCL1, TNK2, TUBGCP2, RCN2, HADHB, COG4, DNAJC11, PRKAA1, PFKM, TECR, NDUFS3, PIK3R1, HSPA2, IFIT5, ALCAM, PTK2, PSMD2, RPN1, SRC, DNM1L, MMS19, ARRB2, TARS1, PTPN22, MAP2K4, TM9SF3, TAF4, UBR4, HCFC1, PRMT3, COG6, PLCG1, PDXDC1, DPM1, PFKP, VAV1, EIF3M, TRAF2, HSD17B12, CAVIN1, AP3D1, GEMIN4, CLTA, TPM3, VAC14, HEATR3, AKT2, IARS1, LGALS1, HOOK2, AP2A1, LGALS3, VARS1, NBEAL2, SNRPA1, CMSS1, ABL2, GRB2, CTNND1, PSPC1, NT5DC2, GAB1, ACADSB, S100A4, DARS1, LGALS8, NDUFS1, NGLY1, DIS3, CERS2, RAF1, TUBB6, RANGAP1, RBM41, AP2A2, TUBA4A, WDR6, PTPN11, COG7, PTCH1, CSNK2A1, RARS1, NCK2, IQGAP3, CSK, FBL, VAV3, STRAP, NTRK2, SCFD1, S100A7, P4HB, AP2M1, PRDX1, BAG2, KPNB1, EIF2B4, UBA2, PPP6R1, HK1, ACTR2, GAPDH, DDX47, HYOU1

Column: oncotarget-07-17608-s003.xlsx-Sheet1-Supplementary_Table_2_Binders_of_MAPK1_predicted_by_OncoBinder_or_Coexpression-based_algorithms
Caption: cancer. Again, the co-expression method was also used as a control (results listed in **Supplementary Table 2**)
Genes (49): MAP2K1, MKNK1, IFI35, BARD1, MTIF3, MAP2K2, CTSD, MICOS10, ALK, NOTCH1, PTPRR, EGLN3, GAPDH, SUPT20H, ID2, PEA15, NAV1, RYK, TNIP2, PDCD6IP, GNPTAB, TP53, ARRB2, CUL7, CIC, RPS6KA3, MAPK3, MTPN, VCP, CEP350, TOB1, MKNK2, DAPK1, HMGB1, RPS6KA1, DCC, ENAH, NEK2, SMAD3, ECT2, ABCE1, FHL2, ARHGAP9, CRP, DUSP1, TNIP1, PRPSAP1, TP53BP1, RPS6KA2
